Paper: PMC4989060
Source: Rummagene, which extracts columns of genes from supplementary tables. Genes are given as human symbols even where the study used another organism, and not in the table's order.

Column: BMRI2016-3952494.nxml--Gene_name_upregulated
Caption: genes with nonzero scores. Among them, 11 were upregulated and 48 were downregulated. In **Table 2**  Summary of the top 10 upregulated and top 10 downregulated gene biomarkers for NSCLCN6AMT1CYCSYRDCPPP1R15BTOP1∗ [22]MMRN2P2RY14∗ [24]FOXA2∗ [25]GCA∗ [27]MGAM
Genes (10): DSG3, RPL23, RPS7, S100A2, S100P, SEC61B, SEC61G, SPRR1A, SPRR2D, SPRR3

Column: BMRI2016-3952494.nxml--Gene_name_downregulated
Genes (10): CYCS, FOXA2, GCA, HEMK2, MGAM, MMRN2, P2RY14, PPP1R15B, TOP1, YRDC
